Paper: PMC9983170
Source: Rummagene, which extracts columns of genes from supplementary tables. Genes are given as human symbols even where the study used another organism, and not in the table's order.

Column: 12967_2023_3910_MOESM5_ESM.docx-0-Antibody
Caption: min at room temperature in the dark. Foxp3 / Transcription Factor Staining Buffer Set (00-**5**)  Additional file 5: Table S1. Data of antibodies used in our research
Genes (7): CD4 CD40 CD68 CD80 CD86 CD8A PTPRC
